Gene lists read by software from the paper's tables and supplementary files (Rummagene). Names were converted to human gene symbols, whatever the organism studied; row order is not kept.

Genes (5): LEPR, KDR, DLL4, VEGFA, JAG1
Column: 1471-2407-14-249.pdf-2-Unnamed_0

Paper: PMC4101832
